Source: Rummagene, which extracts columns of genes from supplementary tables. Genes are given as human symbols even where the study used another organism, and not in the table's order.

Genes (10): ATM BARD1 BRCA1 BRCA2 CDH1 CHEK2 MSH6 PALB2 RAD51C RAD51D
Column: ccr-24-1884.nxml-Table_2-Gene

Genes (10): ATM BARD1 BRCA1 BRCA2 CDH1 CHEK2 PALB2 RAD51C RAD51D TP53
Column: ccr-24-1884.nxml-Table_3-Clinical_testing_cohort; ccr-24-1884_data_supplement_1_suppsd1.pdf-1-Unnamed_0; ccr-24-1884_data_supplement_1_suppsd1.pdf-2-Unnamed_0; ccr-24-1884_data_supplement_1_suppsd1.pdf-3-Unnamed_0

Genes (18): ATM BARD1 BRCA1 BRCA2 BRIP1 CDH1 CDKN2A CHEK2 MLH1 MSH2 MSH6 NBN NF1 PALB2 PTEN RAD51C RAD51D TP53
Column: ccr-24-1884_data_supplement_1_suppsd1.pdf-0-Unnamed_0

Genes (5): ATM BRCA1 BRCA2 CHEK2 PALB2
Column: ccr-24-1884_data_supplement_1_suppsd1.pdf-5-Unnamed_0

Paper: PMC11701432
